Paper: PMC12484659
Source: Rummagene, which extracts columns of genes from supplementary tables. Genes are given as human symbols even where the study used another organism, and not in the table's order.

Column: 41598_2025_Article_8809.nxml-Table_1-Gene_symbol; 41598_2025_Article_8809.nxml-Table_2-Gene_Symbol
Genes (5): NRF1, SOD2, SURF1, TFAM, UCP2
